Source: Rummagene, which extracts columns of genes from supplementary tables. Genes are given as human symbols even where the study used another organism, and not in the table's order.

Genes (5): GSAP TRIM6 CCDC102B CCDC121 TNFSF15
Column: ADVS-11-2310146-s002.pdf-0-KLHL4

Genes (7): NAT1 PIH1D2 ZNF284 HNF4G SYCP3 CPS1 TNFSF10
Column: ADVS-11-2310146-s002.pdf-1-DDX60

Genes (52): SAMD12 SMPDL3A SLC18B1 TMEM144 DPY19L4 FAM13A SLC15A2 ZBTB41 TNFAIP6 ZNF555 DENND1B ZNF716 ANKAR ERAP2 TMC5 PPIP5K2 YEATS4 RBM43 ZNF112 CTAGE4 STEAP1 HMGN5 ELOVL6 DNAI1 SCIMP INTS6L PRKG2 LNX1 DCLRE1A RNFT1 TMTC3 ZNF711 HDX PLAC1 PDE5A TCP11L2 C5 SPICE1 RBM44 SPMAP2 EXTL2 MINDY2 COL4A5 ALG10B HOXA9 KBTBD3 PPP1R9A LRCH2 RIMS2 ATG4C COL5A2 SMAD9
Column: ADVS-11-2310146-s002.pdf-4-AL096711_2

Genes (53): PRKAA2 MSANTD4 RTKN2 NOX1 FCRLB CYP3A5 CEP97 PTGS2 TMEM106B TSTD3P PRDM5 CENPQ ZNF484 BKGD ODF2L C6orf163 PEX5L HESX1 MTRF1 VAMP4 POC1B PHF6 DCUN1D4 SYT13 EYS POLK LZTFL1 VMAC NREP LYPD6 SCRN3 LRRC49 DYNC2H1 SPART ZNF98 CEP112 CDRT15 CEP126 FPGT DCDC1 TRMT10A KPNA5 ZNF700 JRKL IL7 BRWD3 CDC14C HCAR3 FOXN2 GPR180 NUDT12 ZNF891 ELAVL2
Column: ADVS-11-2310146-s002.pdf-6-PUS7L

Genes (45): SCN9A ZBTB10 TRIQK ATAD5 HOXC8 FRA10AC1 KITLG LONRF2 ZFP37 MLLT11 ZNF713 CHIC1 ALG10 HECTD2 SGCE ELMOD2 ZNF280D FRMD4B MAP9 SLITRK4 MOSPD2 TLR3 DIXDC1 EMB ZC2HC1A SLC16A7 NAP1L5 SASS6 RAB27B KCNJ16 TMEM170B MBIP THAP5 PJA2 CD160 NBEAL1 CDH8 POLI STYK1 STARD4 ZNF260 FAM111B ZNF680 GCSH C5orf63
Column: ADVS-11-2310146-s002.pdf-7-CCDC14

Genes (47): CRISPLD1 SNX10 ZFHX2 SMARCE1 SLC27A5 EEA1 HMGCS1 FAR1 SAXO6 RGS17 SCAMP1 KBTBD7 XKR9 PROS1 NUCB2 HOXC6 AKAP7 ZNF624 FANCF CNTF ZNF268 C2CD5 N4BP2L2 EXPH5 ZBTB20 DNAAF4 NHLRC2 IL18 RAB8B TRIM2 FAM161A PLA2R1 LRRC40 PKIA POU6F1 PHIP KSR2 ZNF610 ZNF182 ARHGAP5 ZNF138 STEAP1B TRPS1 RESF1 ZNF391 SLC33A1 SKAP2
Column: ADVS-11-2310146-s002.pdf-8-LPP

Genes (53): KNTC1 ZWILCH ZNF462 TM4SF18 RETREG1 METTL4 MCC F8 ZMYM1 SPATA25 SPATA7 ZNG1F IRAK1BP1 ZNF292 ZNF540 ARL5B SEMA3A ZGRF1 GPR19 ETFRF1 GOLPH3L MPZL3 SPEF2 ZNF708 PRMT9 ZNF302 ZBTB8A OSBPL8 AP5M1 ZNF615 GGPS1 PRIM1 CEP85L PLEKHA4 CXADR DYNLT3 MGST1 CHD9 PDIK1L TMEM237 ZNF230 ZNF189 PIK3C2A FNBP1L PLEKHH2 PYGO1 ENPP4 BLTP1 CCDC150 KCNAB1 LACC1 CEP120 SLC35A3
Column: ADVS-11-2310146-s002.pdf-10-IER3IP1

Genes (53): SREK1IP1 ZNF148 LGR4 ZNF175 PPM1K PARPBP SMARCAD1 ZBTB38 NEB ZHX1 MATN2 PGAP1 FKTN LIPT1 CCNG2 DNAJB14 ATOSA CEP70 RAPGEF5 FBXO4 STXBP4 RAD51AP1 RIMOC1 ZNF492 KIAA1586 ARHGEF35 OGFRL1 ERO1B DDX60L RBMS3 ARL6IP5 ZBTB33 UNC13C THAP6 MRPL42 BIVM CENPK CFAP97 SLC38A6 MACROD2 NME7 TMEM267 TRPC1 AGL CCDC39 BRIP1 PLA2G4A SMARCA1 ZNF678 GNPDA2 DIAPH2 PRORP ZNF790
Column: ADVS-11-2310146-s002.pdf-11-LTN1

Genes (53): LYRM7 CLDN12 HAUS6 BMI1 ARL1 TMEM254 STAU2 SLK WDHD1 AIFM3 FLACC1 HYCC2 ZNF107 AKAP5 PLS1 TSNAX BLOC1S5 ZNF420 SLC39A10 RBL2 SMPDL3B GPX3 C1orf162 DMXL1 ERGIC2 ZRANB2 TTN ZNF507 CFAP68 MTFR2 SPDYA DPY19L3 PREPL DNAJC10 ACTR3C VPS13A TMEM161B SRSF12 BRWD1 PEG10 EFEMP2 DORIP1 GLS DCAF17 ZFP90 TNIK KLHL13 METTL25 IPO8 FMO5 AKAP11 SOCS4 CEP152
Column: ADVS-11-2310146-s002.pdf-13-PTAR1

Genes (53): ZNF621 SSPN ZNF625 OTUD6B STAG2 FBXL17 RO60 KIF20B SCAPER NHS CILK1 SCOC ZC3H12B MBLAC2 CWC22 SYTL2 LGALSL HORMAD1 METTL15 GTPBP10 CALD1 ZNF770 ZNF569 PUS10 ASAH2B CXCL6 CACNB4 ZBTB26 EBLN2 ZNF267 ZNF724 QSER1 SLC25A43 IFIH1 CCDC66 ZNF117 BET1 GOLGA8A GALNT7 CHURC1 EFHB ZNF608 GOLT1B APH1B TEX9 HFE PLK4 PRKD3 TSPAN6 CARNMT1 RMI1 C4orf33 RPGRIP1L
Column: ADVS-11-2310146-s002.pdf-16-CASD1

Genes (53): NPEPL1 TMEM182 KRAS ALCAM TBC1D19 CRYZL1 ZNF440 SLC36A4 SKIL CDK6 PHF10 ATG2B FANCL STK38L LYSMD3 ETNK1 FBXO48 YAE1 GORAB DTWD2 FOXO1 MIB1 ZNF43 KCTD12 ARL5A GABPA RUFY2 PATJ ZDHHC2 ANKRD49 INHBA ZNF222 RAB30 SLC35B4 RAB3IP COG6 IKZF2 HAVCR1 EFCAB13 MRE11 WDR11 ANKRD36C HOXB5 MTBP MSMO1 NUDT13 AFG1L ZNF33B DNAH14 POLQ RBAK TTC3 TMEM17
Column: ADVS-11-2310146-s002.pdf-18-MITD1

Genes (52): DCBLD2 TMEM139 ZDHHC17 PRKCI GPD2 ZNF514 CMPK1 RNPC3 ZNF180 SGO2 SLC38A9 IPMK CGGBP1 ZFP30 ZNF141 MBTD1 ATP11C ANKRD26 HACE1 IRAK4 CCDC186 SPATA6 SLC25A40 HIBCH GOLM2 PLCB1 HOOK3 FBXL3 CA11 SMIM8 ADAMTS5 IFIT3 IKBIP ULBP1 THAP2 ARV1 ARL15 MLH3 GMCL1 PPM1N SACK1B MAN1A1 GET1 DNAJC18 EMSY CCNG1 RAG1 LRRC8B HELB RECQL NUP107 TAC4
Column: ADVS-11-2310146-s002.pdf-19-RASA1

Genes (50): IFT70A TBC1D15 RWDD4 CRIPT CYP51A1 SLC35G1 ATF2 USP37 FER TRIM5 ARL6 SSX2IP UGP2 ANXA1 BANK1 TTBK2 MTF2 DMXL2 PHC3 SLC18A2 SETDB2 PLEKHA1 BRSK1 LMBRD1 BBX NEK7 GOLGB1 IFIT2 BMPR2 ASPM BLOC1S6 TINAG ATP2B1 CPNE8 JMY TRIM59 GPATCH2 GBP3 ORC2 SLC10A7 DCP2 ZNF84 PIERCE2 PHTF2 AGPS METTL21A CREB5 SCYL3 UBE2W ZNF518B
Column: ADVS-11-2310146-s002.pdf-21-ICA1L

Genes (38): TXNDC16 ZBTB6 SRP9 LRRC8C SOX4 TAB3 ZBED3 MAGEE1 LMAN1 PCGF5 CAB39L PCNP TMEM65 ESCO2 ADAM22 ZNF14 SNX14 LOX PARP14 APPL1 ZNF248 SCAF11 EXOC5 MAP3K21 PHF21A MFN1 PGGT1B MAP4K5 DEK ANKRD36B ANKMY2 RBMS1 UBE2Q2 ZNF512 PIGN PM20D2 RIDA TWF1
Column: ADVS-11-2310146-s002.pdf-22-SOCS5

Genes (53): ZNF354A ZNF493 ZNF195 SOS1 RALGAPA1 ANAPC4 CEP83 CSNK1G3 TAOK1 MSH2 ODR4 MED23 RBM45 TRMT5 GK ST3GAL5 DHX40 ACVR2B ALDH6A1 ZNF638 TP53INP1 TBC1D31 SLF1 ARRDC4 ZKSCAN3 FGD4 ESRP1 LPGAT1 KLHL23 BBIP1 DSC3 PLEKHA5 ST3GAL6 ARL13B RB1 EIF2AK3 KGD4 RARG FNDC3A TMEM218 ZNF532 UBA5 ARID4A SANBR ACADM PABIR2 DGKH CARD8 C17orf75 SKIDA1 ALKBH8 PHYH CCNT2
Column: ADVS-11-2310146-s002.pdf-23-APC

Genes (53): CDC40 SIKE1 CYYR1 ARHGAP12 PPM1B C4orf46 SETX DDIAS C21orf91 TATDN3 ZDHHC13 COMMD8 PHF20L1 ACAP2 KANSL1L ZCCHC4 IFT88 PPIG U2SURP TMEM87B HAT1 TRDMT1 ATR BLZF1 NFXL1 RBL1 ZNF354B MTMR6 RLIM ARL14EP CNOT6L TNFSF18 B3GALNT1 DNAJB9 NEMF ZNF24 SNX16 RAPGEF6 FHIP2A CDK17 ZNF558 TMTC4 VPS41 RB1CC1 GNAQ MYSM1 SLC9A2 MTMR2 PDCD10 FBXL4 ARPP19 ZMYM4 SHOC2
Column: ADVS-11-2310146-s002.pdf-25-STXBP3

Genes (43): TRERF1 SKIC3 ECHDC1 ESCO1 CD58 SLC22A15 LIG4 CAPRIN2 GDAP1 METTL18 EHD3 HOXD10 TMEM126B ZBTB1 DOCK10 FERRY3 TMOD2 NUBPL NCKAP1 ELOVL7 ZNF568 EHBP1 TIMM9 TWSG1 YOD1 TLK1 FCHO2 TSPAN31 SPOPL ZNF286A TCEAL1 SCFD1 ACTR6 MON2 EOGT RMDN1 AADAT USP48 UACA CROT RANBP17 PCGF6 GSDMB
Column: ADVS-11-2310146-s002.pdf-26-BRMS1L

Genes (53): IKZF4 CTSF NEBL XPO1 LMLN RAB33B PDK1 TDRD3 PLAG1 MFAP3 TUT4 SC5D ERCC8 SOCS6 UTP14C CBR4 KNL1 LTV1 SLC16A14 RBM7 INSIG1 TTC21B AGO4 POLE2 QKI ZNF283 ZNF451 CCDC148 CFAP36 RICTOR GTPBP8 MEIS1 CWF19L2 REEP3 VCAN SMCHD1 KBTBD6 HIGD1A FIG4 DCPH1 ZXDB TGFBR1 TMEM123 GLCCI1 ABCA5 ALKBH3 SNX4 TMEM62 UBE2V1 MIPOL1 TMEM68 ZNF383 INPP4B
Column: ADVS-11-2310146-s002.pdf-29-Unnamed_0

Genes (53): SEMA3C USF3 FAM114A2 ZCCHC10 FEM1B COG3 PANK3 ZNF782 ZBTB18 MAPK6 NSL1 ZNF529 DRC9 PEX11A ZNF816 IFIT5 RNF138 NRAS ITGA2B GIN1 TAB2 DIPK2A NAA16 COX16 CDK14 VCPIP1 ZNF846 PTER OCIAD1 REV3L SEMA4G SEC62 SYT11 CEP135 SPIN4 DEPDC7 ZNF90 USP1 GCNT7 SLC30A9 TTC14 SLC19A2 DCLRE1C ABLIM1 PPARG FBXO30 ZNF658 OCLN SLC41A2 ELK4 ADAM10 ZNF670 RAP2C
Column: ADVS-11-2310146-s002.pdf-30-CLOCK

Genes (52): KLHL9 ZYG11B CYBRD1 ZNF675 OBI1 PALLD CUL5 MTDH NFAT5 PTBP2 PAFAH2 APLF DACH1 PIK3R1 TSLIG2 USP16 KLF11 TXNDC9 TDG UPRT SIAE ADAMTS9 C11orf58 TERF1 CCDC171 GOPC GOLGA8B TENT5A LNPEP PLOD2 POLR1F ABRAXAS1 PHF14 PAXBP1 ZFAND6 PBRM1 RBBP9 RCOR3 RLIG1 SLC35A5 RAB11FIP2 HSD17B12 SPRED1 TRMT1L PXYLP1 TYW3 TYW5 HMBOX1 ZNF566 ADD3 ZNF397 ARMCX5
Column: ADVS-11-2310146-s002.pdf-31-PRRG1

Genes (53): UBXN2B KLHL24 ZUP1 ARHGEF9 CUL4B BPGM RECK RBMXL1 SLC5A3 GPR155 AK7 ABI2 ALDH1L2 FANCD2 PPP2R5C FAABTP ZNF570 MYNN SCAI NKTR DPY30 CDIN1 ZBED8 LIMS1 SPA17 ZNF664 NMD3 TRANK1 IREB2 EIF5A2 RUFY3 TM2D1 ZFP1 CDC26 EPM2AIP1 TRNT1 RCHY1 FIRRM KIF5C CFAP44 FEM1C ZNF626 MOXD1 RNF2 PIBF1 WASHC3 MCEE SYTL3 SUCLA2 DENND4C PARP9 CCNC CPEB2
Column: ADVS-11-2310146-s002.pdf-32-CENPU

Genes (51): ZNF426 TMEM154 MAPDA DSCC1 POLR2K SEPSECS EIF3E TMEM128 TTC39B TRAM1 HDAC8 UHMK1 TCEA1 APAF1 C10orf88 HSDL1 AASDHPPT WRN AFG2A CPSF2 ATAD2B DTWD1 ELAPOR2 CCSER2 PRELID3B LIN7A ZNF121 NCR3LG1 PCLAF DCTN6 MRTFB PRIMPOL HOXA1 EXOC1 PLS3 CFAP418 GFM2 DPH3 GALM PSIP1 RRM2B RAD18 LCORL PSD3 FRS2 ROCK2 TMEM167A MRPL1 SACS SEC24D NUF2
Column: ADVS-11-2310146-s002.pdf-33-ZNF215

Genes (35): AKAP9 METTL5 MTA3 NFYB ZNF813 DMTF1 RWDD1 EVI5 LIPA STRN DNAH5 TCF12 C5orf15 RNF13 YAF2 SPDYE2 CLASP2 CERS6 FAM114A1 PGM2L1 NEMP2 OTUD4 LARP7 SPDL1 ZNF443 FAXDC2 RPS6KB1 SLC30A1 TIMD4 ZNF17 LIFR UEVLD BLM PTPN13 PRKACB
Column: ADVS-11-2310146-s002.pdf-34-MCM9

Genes (14): TMEM69 NCAPG SVIP TAF1B CACNA2D1 SOX9 AHR UBN2 IDE ABCA12 FMR1 SRSF11 RASSF4 ADGRL2
Column: ADVS-11-2310146-s002.pdf-35-ARFGEF1

Genes (52): MSR1 VPS13B MAPK9 PKN2 NOL8 FAM13B SPAST ORC4 RCAN1 PRR16 UFM1 ZNF699 E2F7 THOC2 ITFG1 TRIP11 SHISA3 ZNF562 SMC3 MMUT BBS12 CENPC FGD6 NMI PPP1R12A PIK3C3 SEC24B TPD52 PIGM ZNF169 HCAR1 LUZP2 C3orf38 CHD1 KDELR3 NIPAL2 TRPM7 CNOT6 PLBD1 INTS8 KIF18A CCAR1 WDR36 RP2 USP45 REST EAF2 ZNF226 HEATR5B JMJD1C SESTD1 C5orf24
Column: ADVS-11-2310146-s002.pdf-37-SPIN3

Genes (53): ANKRD61 MTR GPALPP1 NIPBL FBXL5 RAB39B EFR3A HSP90B1 MAP3K20 CHUK CFL2 ZNF585A RRAGB MATR3 ZNF277 CRYGS KIZ ME1 RPS6KA5 TAX1BP1 DOCK7 XPO4 RALGPS2 RC3H2 HDAC2 MTNAP1 SUGT1 IL1RAP ANKRD18A CCDC90B RAB23 KIF2A TSLIG3B TRAPPC8 GPRASP2 TTC8 CDC50A RNF19A SNCA GNAL WASHC5 CRBN ZIC5 ATP6V1C2 ZDHHC20 BCL2 NUDCD1 HPGD SDSL FSIP1 RBBP8 LPCAT2 FZD3
Column: ADVS-11-2310146-s002.pdf-38-CENPI

Genes (52): PGM2 PNISR AGPAT4 TOP2A GPBP1 BTBD1 GTF2A1 C5orf22 SHLD3 DCUN1D1 TTC23 ZMYND11 MMD CDKL2 UBE4A SLC17A5 TRIM33 PPWD1 SYNE2 GOLGA4 CAMK4 BMPR1B OSBPL9 CAND1 SRFBP1 MBD5 POU2F1 DNAJB4 WDR44 NOC3L POLG2 DZIP1 IL17RB ZNF800 UBTD2 ZNF594 NBN NPAT SLC25A16 TUBD1 SUDS3 CLK4 ARID2 LYPLA1 PTPN12 HELQ KIFAP3 FAM91A1 AKAP19 CNTRL CLDND1 LCOR
Column: ADVS-11-2310146-s002.pdf-40-TNFAIP8

Genes (47): ATAD2 TSEN15 SP100 FAM111A OSGIN2 SLC25A12 SHROOM4 MYO9A EIF2A MBOAT2 UBA3 HELLS MOB3B CDK19 YPEL5 TIGAR PFKM SGO1 ZCWPW1 CYB5R4 TRAF3IP2 ZNF221 LEPROT CAAP1 SMAD5 STOX2 APPBP2 MICU2 BTAF1 TCEANC2 METTL14 RBM11 INSYN2B RAB29 CIRSR ABCD3 SUCO NBEA DNA2 ENAH WDR12 ZNF234 HIF1A MINDY1 NR1D2 GLMN UTP23
Column: ADVS-11-2310146-s002.pdf-41-KDM7A

Genes (53): GSTCD ONECUT2 FICD TASP1 ZNF627 RFC3 FAM3C BMAL2 MTREX CCPG1 NDC1 ZFHX3 SNX6 LRRC58 MMGT1 DHX32 CWC27 VSIG10 SUV39H2 SAMD5 VRK2 KIF21A NADK2 SP4 ACAT2 NFE2L3 MMACHC ZNF587B LIN7C MKLN1 RAP2A ABCB7 RNASEH2B PGM3 SLC39A6 BTG3 CSE1L SLC26A2 RPAP2 ABCE1 RPS6KC1 BACH1 RC3H1 SH3D19 GOLGA5 HSF2 DIPK1A MED13 FAM8A1 BAG4 RAB2B SUZ12 KTN1
Column: ADVS-11-2310146-s002.pdf-44-ATP5S

Genes (53): CCNJ PIGA ATAD1 ZNF480 CLGN NUS1 DLG1 TRAPPC11 UGGT2 VEZT PAPOLG COPS2 SERAC1 RHOT1 ARHGAP29 NCOA7 PRRC1 CCSAP DGKE CEP350 MME CYP2J2 BMPR1A NKAP METAP2 SERINC1 BCAS2 DENND10 PRMT6 DLD WASF1 DNAJB7 DST PDS5B GTF2F2 UCHL5 SCML2 SP3 ZNF639 FIGNL1 ZNF808 MZT1 ZNF442 ANKRD12 RBIS TMEFF2 ZNF30 TOMM40L IGF2BP3 CRNKL1 RNF141 MAGED2 ZNF66
Column: ADVS-11-2310146-s002.pdf-45-C1orf131

Genes (43): C8orf76 NDUFS4 LEPROTL1 SHLD2 CIPC HOXD8 IMPA1 TFAM CDK1 ZNF561 KLHL5 ANGEL2 ATP11B ZNF430 MSI2 ZNF845 FAM204A MATCAP2 CDCA7 PROX2 FYCO1 USP9X AP3B1 NRP2 SLU7 C19orf44 SREK1 HNRNPH2 NSA2 CD47 POGLUT2 ZFP69B ATPSCKMT METTL8 WDFY1 GDAP2 CUZD1 STON1 PPP1R3C TMEM107 XIAP ZSCAN30 CIAO2A
Column: ADVS-11-2310146-s002.pdf-46-RPS6KA3

Genes (8): NF1 RAB6A ING3 ASCC3 CYB5R5 GTF3C3 TRMT10B CAPZA2
Column: ADVS-11-2310146-s002.pdf-47-CD164

Genes (53): ATF7IP ZNF655 STT3B ATP2C1 MSRB3 SLC35A1 CTDSPL2 ZBED8L ERLEC1 WASHC2C CHD6 DCDC2 CAPN7 SPCS3 ZFPM2 WDR19 TGFBR2 CNEP1R1 KIAA1328 YTHDF3 MBNL1 AMMECR1 TMEM14A SLC71A1 DNM1L LEPR DHRS7 PGRMC2 RNGTT QNG1 TRIM24 BIRC6 NBPF11 TBCK PDE7A SPIN1 ZNF75D ZNF34 FANCI HMGB1 NUP54 ATL2 HMMR USP24 PIGF KRCC1 LRPPRC TRAPPC6B GPD1L NSUN3 LEMD3 AEBP2 RCN2
Column: ADVS-11-2310146-s002.pdf-50-TBK1

Genes (51): MAN2A1 TCEANC SBNO1 MAD2L1 ATG5 HIPK2 ARID4B CWC15 CAMSAP2 LZIC CMAS OSBPL1A TNKS2 SUPT20H AMD1 ARMC8 USPL1 PEX13 SLC38A2 ZNF776 ENOX2 MCF2L USP38 CEP78 PARG NEK11 SOWAHC TM9SF2 ZNF860 FRYL COCH NT5C3A OSTM1 RABL3 LRRC1 BORCS7 ZNF44 MEF2A DHX29 CEP55 RAD52 SOAT1 CPD BTBD10 HMGA2 ZNF527 SLMAP GALNT1 IGSF10 RLF INIP
Column: ADVS-11-2310146-s002.pdf-53-OXTR

Genes (53): AFF4 PPP1R3D SLC44A1 BLOC1S2 SELENOI PPAT MDM4 CMTM6 SNX7 ZNF674 MYCBP PKD2 MFSD1 ARLN MT1F TMEM169 MCOLN2 INTS13 MAP3K13 ASAH1 ZIK1 BNIP3L URI1 DPP8 ATP6V1A PURA DCK KIF16B MCCC1 PTPRE MRPL19 STK17B GOLGA1 LYST ZNF318 ATG12 LCA5 PALS1 SMARCA5 SKP2 ZBTB11 IFT56 ZNF45 PAIP2 TSGA10 ABCA10 SMAD1 SELENOF TRMT11 LRP1 DEMA1 IL18R1 UBXN7
Column: ADVS-11-2310146-s002.pdf-54-PRPF4B

Genes (32): EREG EXOC6 PAPLN PPP1R2 GFPT1 ZNF684 SMARCA2 EBAG9 GPATCH2L HSPE1 ZNF326 UBL3 OXSR1 RPRD1A THAP12 PARD6B ADSS2 ADSL HNRNPLL FAM217B DNAAF2 AASS CCNE2 SRSF1 PSMD10 TAF2 UTP20 STX17 TMED8 USP49 NSUN6 CNOT7
Column: ADVS-11-2310146-s002.pdf-55-ZSCAN9

Genes (53): P2RX5 CCDC117 UPF2 FAM151B PHTF1 DYNC1LI2 RNF6 SYPL1 CPSF3 NT5DC1 ARHGEF12 MAPK8 AK4 ARHGAP26 CSPP1 RIC1 ZNF821 LSM11 SGK3 OMA1 UST ABCB10 NCBP1 SIAH1 ABHD10 TADA1 BIRC2 KCTD20 UQCC6 DENND2C MND1 RNF168 USP28 CEPT1 SSB PTGR3 SORL1 IQCK OTUD1 PSMC6 ACTRT3 WSB1 FNIP1 ZNF367 PICK1 TIGD2 ZNF506 LCA5L NAA15 KCNJ2 MINDY3 PDSS2 CREB3L2
Column: ADVS-11-2310146-s002.pdf-56-HDGFL3

Genes (50): NEK8 ZNF791 BTRC CDADC1 ANKEF1 ARMC1 ABITRAM CDKL5 ZBTB44 BCLAF1 FADS1 ZFP82 ZNF250 AKTIP CPEB4 SMAD2 GNPAT DPYD TOM1L1 ADPRH MED4 GNGT1 OBSL1 BRCC3 HTATSF1 RBPJ TMEM184C GRIP1 RAB21 CCNL1 HNRNPA3 ARAP2 ASF1A KIFBP DHX57 CYLD ERBIN ZW10 LRBA TUT7 CREBZF RPGR RIC8B MALT1 SGTB TP53BP1 PCNX4 NXPE3 C12orf75 SASH1
Column: ADVS-11-2310146-s002.pdf-57-CDC73

Genes (29): MBD4 PELI1 WDR75 ANLN EIF5B ZEB2 STPG1 SNAPC3 PLCXD2 DCAF16 HIBADH TMED10 ZNF641 ZNF460 CLTC RALGAPB NPNT PGAP4 ADAM17 NDFIP2 ABHD18 HOXB6 GRTP1 CEP128 CDC42SE2 TRIM52 JAK2 PPIP5K1 RNF182
Column: ADVS-11-2310146-s002.pdf-58-NUFIP2

Genes (45): SPOUT1 BCL2L12 TPPP CCDC71 BLVRB ZNF524 MRPL38 PIGQ NUDT14 CSTB TP53I3 CCS PEPD TRAF2 PXDN PHPT1 ACTN1 MBD6 ANK1 C1orf122 RBM10 RAPGEF1 DEAF1 TIMM29 TAOK2 CFAP45 TNIP2 RANBP3 PES1 GPAA1 MRPL2 CDK9 C2CD2L DTX4 BYSL RPS27 SGF29 BSG LAMA2 THEM6 TMEM129 CIRBP PTK2B NSFL1C SEMA4B
Column: ADVS-11-2310146-s002.pdf-59-RPL38

Genes (52): TGM2 GPI SERPINE1 MED15 CYB5D2 ASPSCR1 CHPF2 RBM19 SLC10A3 CBX8 NSUN5 TMEM222 SHANK1 MRPL57 CLIP2 WNT7A EVI5L CCDC85C RTL8A MDH2 PISD PGAM5 DGCR6L SSR4 PTOV1 LAMC2 CDKN2D ANKRD54 ASS1 MAPK8IP1 RIMKLA TAGLN TRAPPC6A EIF5A STIP1 RNPS1 ABCC2 POLR3H ABCD1 REEP6 DND1 SMG5 PPP1R37 GCAT PCSK7 LMAN2 ZC3H3 GPX4 SLC26A1 MARK2 RPL10 EFHD2
Column: ADVS-11-2310146-s002.pdf-60-RNF19B

Genes (52): OSBPL5 KNDC1 SSBP4 DTX2 PTX3 CD70 NIBAN2 RPS3 NOCT AXIN1 MAP1LC3A TPI1 EIF4A3 KLC2 AGFG2 PSMA7 SDF2L1 HSD17B10 CENPX ENG AUP1 IRAK1 PSG9 RPS26 SAPCD2 PSG1 SNU13 DCHS1 LSR POLE4 ELFN1 SMPD2 SPACA6 UPF1 RTL8C SOCS3 H1-0 SLC29A3 NR4A3 HRCT1 WDR62 PLK1 NAPA MINK1 NANS PLIN3 GIT1 PRPF3 CCDC183 SDHA ZNRD2 SECTM1
Column: ADVS-11-2310146-s002.pdf-61-MAF1

Genes (53): GNA11 ZC3H18 MBD3 DMWD FLYWCH2 DMPK GATD1 MCRIP2 SSBP1 ADGRG1 COTL1 MAPK8IP2 ZNF385A SYT14 TMEM201 PRMT1 RRP12 HIP1R VWA1 POP7 FKBP8 FBXO44 MICALL1 ABCF3 MON1A NXN IMPDH1 SOCS1 JMJD8 RABL6 SHARPIN RAB40C CDKN2C BANF1 GRINA TOM1 SNTA1 PEA15 JUNB ARG2 ATXN7L2 TCTA MRPL41 SPHK2 RACK1 H3C6 KIF9 TARBP2 AURKB SLC29A4 TRABD YJU2 SLC6A9
Column: ADVS-11-2310146-s002.pdf-63-MEPCE

Genes (51): NDUFA1 FTL NME3 PKD1 NFKBIA ID2 MCOLN1 CABLES1 TPRA1 MIDN COX5B NCLN EMD SPHK1 ERF PLK3 HS6ST1 ESS2 RPL37 FNDC4 PGAP6 TNFSF13 MACROD1 KCNJ14 GFER FBXO2 QSOX1 PLCD3 TEAD4 GBX2 RPL12 PROSER2 RAB1B GFUS TIMM17B SRSF9 SNRNP25 NTN1 PREX1 PLEKHJ1 CHST7 NAA10 CYB5R3 TUBB6 FURIN NDUFAF3 RPS6KA4 INTS5 MAP2K2 PHLDB3 BFSP1
Column: ADVS-11-2310146-s002.pdf-65-UBTD1

Genes (29): SFN ZNF408 PSG5 BCL6 GRWD1 SLC25A39 SOBP NOP10 RUVBL2 LRFN4 ZMYND19 MRPL17 TECR EPHX1 THOP1 STK32C BBC3 FUT2 PYGB RPL11 FBRS SIPA1 SF3B5 FXYD5 DNASE1L2 TSPAN4 TMEM11 NACC1 LIMD2
Column: ADVS-11-2310146-s002.pdf-66-INO80E

Genes (20): SLC25A18 SAFB2 MAP3K8 TMEM238 DUSP5 GATAD2A AP2S1 ACBD7 SEMA6B EPHA10 CLPTM1 CEP170B MKNK2 MAP3K11 ANXA8L1 MORN1 TMEM259 TPM2 ZNF688 THAP3
Column: ADVS-11-2310146-s002.pdf-67-MSX1

Genes (52): TIMM44 EPN1 FAM234A UBA52 CLASRP CEP131 MLST8 UCP2 C19orf25 SLC25A10 HGS CPTP PDZD4 TMPRSS9 RIOX1 ATAD3A FAU DLX2 PPL METTL27 TRAPPC12 CDT1 SHROOM3 POR MRPS28 TSSK3 CBX4 UQCC2 WNT5B LSM4 MYL5 ARF1 RPP25 SDF4 LIPE LYPD5 RBM14 STRN4 ELL IBA57 IGFBP3 CDC20 WTIP IKBKG PLXNA1 RELT TST ZNF335 NRARP BICDL1 IL33R TNFSF9
Column: ADVS-11-2310146-s002.pdf-68-PGF

Genes (52): DDA1 H1-3 TMEM115 EPHA2 TRIM28 ARRDC1 MCAT EOLA2 PAQR4 GLI4 PSTK CITED4 GPX1 RPL18A CAPN15 CTSD CLPP SELENOM GNB2 MYBBP1A MAFK DOK7 SLC6A8 NTMT1 NOTCH1 TGFBR3L ANTKMT PLEKHN1 SIRPB1 PDLIM7 NHERF1 BCL9L DAGLB MXD4 TIMM13 ZNF628 INTS15 OR2B6 ZDHHC12 NCDN HELZ2 ZNF777 DVL1 KLHL21 TEDC1 MZT2A FEM1A TESK1 NPAS1 EEF2 MRPS26 NOP16
Column: ADVS-11-2310146-s002.pdf-69-CYP2S1

Genes (44): AGPAT2 EGFL7 SYNPO RPL27 TSC22D4 CNN2 PQBP1 ATP13A2 MMP24OS YBX1 CASZ1 RNASEH2C ARMC5 FUS WDR18 COX6A1 SCO2 RRS1 LMF2 RPS19BP1 SMARCA4 ACTA2 GADD45B PCSK1N CASTOR2 ARL2BP DDX54 CCDC86 GUK1 GET4 MICOS13 TXNRD2 KREMEN2 RRP9 SYT7 ZNF76 NOSIP TMEM208 TOR4A PIN1 PECAM1 CPA4 EEFSEC CHST12
Column: ADVS-11-2310146-s002.pdf-70-TMEM175

Genes (45): NACA2 H2BC9 SAC3D1 PROB1 SLC9A1 RAD23A D2HGDH XAB2 FBXW5 E4F1 PLPPR2 MAP3K14 ATG101 BCL7C NUDT1 SMOX SNX8 PIAS4 TAGLN2 TMEM53 RALY RBM42 LGALS1 MAP1S CCDC97 BAIAP2 PDAP1 CYC1 SGTA H4C9 OSR2 STK11 BRI3 C1QL4 COX6B1 ADM NDRG1 RPS5 NHERF2 ALG3 RPS11 MCRIP1 BRMS1 NATD1 ASPHD1
Column: ADVS-11-2310146-s002.pdf-71-TAF4

Genes (53): SPINDOC TEX264 EEF1A2 BICRA LLGL2 TFAP4 RPL18 HYAL2 ERFE RHOF GALNT9 SSBP3 MT2A MYDGF SELENOO ZNF428 ATP2A1 NDUFA2 H3C1 CFL1 H2AC6 U2AF2 PKMYT1 SLC12A5 CITED2 SNAPC4 POLR2E NDUFB10 CYTH4 FAM171A2 P2RY11 MED16 B3GNT4 SIRT7 FNDC11 PTRH1 MRPS34 CAMSAP3 TIMM8B MAFF DISP3 ZNF414 IER5 TNFRSF12A PSMD3 CLUH SLC35E4 PEAR1 JPH2 RPS6KB2 HCN2 GALR2 SH3BGRL3
Column: ADVS-11-2310146-s002.pdf-72-AOC2

Genes (21): TMEM255B MB EIF3G RPS16 KRT15 GAS2L1 ARHGAP23 MRPL55 TGFB1 AQP3 ATP5F1D ANKRD16 FIBCD1 CAVIN1 NDUFS7 PPP1R35 PPM1J PANX2 GP1BA AMH NUDT8
Column: ADVS-11-2310146-s002.pdf-74-LRCH4

Genes (15): DLC1 KRT18 EIF3C SERINC2 LRWD1 NOC2L RNF40 TBC1D2 TRAPPC2L SLC1A5 UBALD1 POLR2I KRT32 PPP1R12C PLAUR
Column: ADVS-11-2310146-s002.pdf-75-RNF126

Genes (53): CARMIL2 CCDC137 DDX49 RCOR2 CARD9 ZDHHC11 RHOC ACHE MISP HOMER3 DNLZ NMB ADIRF CRK GPRC5C CLIC3 AKT1S1 ARL4D CDC34 SSNA1 SART1 MMP17 B3GALT6 MEA1 RASSF7 KRT8 RPUSD1 CHLSN SLC66A2 APRT CD320 MTLN STC2 SNRNP70 CDC37 MAP2K3 SRM ABTB2 LAGE3 PRMT2IP PEX16 TRIR MMP15 TRAF1 CORO1A INHBB HIC1 HPCAL1 NNAT DENND6B H3-5 ARID5A ROGDI
Column: ADVS-11-2310146-s002.pdf-76-TREX2

Genes (46): DNAJC30 AHDC1 CDC42EP1 FTH1 SPSB1 SERTAD1 RPL13 SH3GL1 CSKMT REXO1 PDZK1IP1 ISG20 RPL41 RIN1 ZGPAT FABP5 POLR2F DGKZ LYRM9 H2AX TOMM40 LRP3 FAM53A H2BC18 SLC3A2 ITPKA ADPRHL1 IL32 SSTR5 KRT86 S100A3 ZDHHC22 CBARP SLC16A3 MPG MNX1 ANXA8 C11orf68 ABHD17A PDLIM2 DUS3L MFSD12 MEX3D PFN1 PLEKHF1 HES6
Column: ADVS-11-2310146-s002.pdf-78-RHOD

Genes (51): ASPNAT ZNF598 DOHH PPAN FAM110A AKNAD1 INKA1 HYPK FGFR3 WWC3 CIAO2B ZFPM1 NRG2 RAVER1 CEBPB ELOF1 ZNHIT2 TBX2 BBLN TMEM158 FSCN1 TPRN ZNF787 DNAH7 TEX14 HES4 PLXNA2 SPNS2 FKBP2 SLC7A5 NME2 RPL28 RUNDC3A FKRP CLTB C1QTNF1 LY6K KLF17 HSPA12B C6orf132 GJD3 RAB5IF C19orf53 BCAR1 BTBD2 METRN EIF6 MYPN SOX18 H2AC20 LIPC
Column: ADVS-11-2310146-s002.pdf-79-HIST1H3H

Genes (25): TRMT61A MMP25 SEMA7A PPP1R15A CAMK2N2 CHAC1 H1-10 PRR7 YDJC S100A5 SVEP1 UBE2S DACT3 ARHGDIA CNTNAP3C EIF4EBP1 DRAP1 PIM3 RPS28 UQCC3 PPP1R14B FSTL3 EPHB2 ABHD16B RPL35
Column: ADVS-11-2310146-s002.pdf-81-WNT9A

Genes (47): TUBB2A SEMA3G RCSD1 GNA15 SPTB ENDOG POLR2L RAB43 ANGPTL4 RASL11A OSGIN1 SOX15 H3C2 WFIKKN1 ADAT3 EVA1B NANOS1 PPDPF SCAND1 DLGAP3 MRPL12 RPL8 MILR1 H4C8 BRME1 AOC3 SNAI3 H1-5 KLF2 SH2B2 SBNO2 IGFBP1 SACK1A PSG7 TIPE3 NICOL1 LPCAT1 CASKIN1 PSMB10 TPGS1 TMEM269 PSCA C15orf62 ACTL10 SPINT1 FAM222A RAB3IL1
Column: ADVS-11-2310146-s002.pdf-83-CEND1

Genes (5): H2BC12 ITGB2 MMP9 DHRS2 PHOSPHO1
Column: ADVS-11-2310146-s002.pdf-85-HIST1H2AE

Genes (31): H3C12 ARSG KIF21B MFNG BMPER ADRA2C TMEM151B MAP6D1 DNAH3 SAP25 H4C11 ADCY10 CSF2 RAC2 SIGLEC15 SYT17 ARID3C GLIS1 DLL4 TMEM229B RGMA SLPI SUSD2 RHBDL1 SAA1 ROBO4 KISS1 SLC28A3 H3C13 MC5R H2BC17
Column: ADVS-11-2310146-s002.pdf-86-SPDYE1

Genes (13): EIF3I GATAD2A RPL35 HNRNPF HNRNPH1 AIFM1 SFPQ RPL7A ITPR2 IFI16 RABEP1 LMNA DENND4A
Column: ADVS-11-2310146-s001.pdf-0-ATP5F1C

Genes (31): ZNF598 SLIT3 ZNF729 RACK1 EIF4E2 COG5 FRMPD1 PFKL LUC7L3 RPL24 SNRPB CSF2RB RPS24 CRPPA RPL30 PABPC1 TTC4 TIGD4 SOX30 FOXP1 FDX1 CYP7A1 EIF4A1 ADGRB3 AP2A2 CABYR HAUS5 RPS16 ANKRD1 REM1 MIS18A
Column: ADVS-11-2310146-s001.pdf-1-RPL27A

Genes (41): ZNF814 FCF1 SLTM MT-CYB TSR1 COL24A1 HAUS5 GLOD4 C8orf82 IVD NUP93 DHPS RPL17 GAB3 TEDC2 AEBP1 AFMID PAFAH1B1 PLCL2 PLD2 LSM12 VPS13D HMMR MLPH SDHA RPS15A FAM186A TOR1AIP1 MYDGF GSDMB GTF3C5 ACOX2 ADD1 FARSA TUBGCP4 PDE11A REST DENND5A RALGAPA2 FBF1 MRPS22
Column: ADVS-11-2310146-s001.pdf-2-Unnamed_0

Paper: PMC11165526
